Paper: PMC7398071
Source: Rummagene, which extracts columns of genes from supplementary tables. Genes are given as human symbols even where the study used another organism, and not in the table's order.

Column: 40104_2020_Article_488.nxml--Target
Caption: as described above. All the treated IPEC-J2 cells were harvested at 3, 6 or **1**  Sequences of oligonucleotide primers used for qPCRTLR2ReverseTLR4NLRP3NLRP6GAPDH
Genes (5): TLR2, NLRP6, GAPDH, NLRP3, TLR4
